Paper: PMC11368688 (part 31 of 34)
Source: Rummagene, which extracts columns of genes from supplementary tables. Genes are given as human symbols even where the study used another organism, and not in the table's order.

Column: mmc3.xlsx-RPE_subcellular_localisation-Unnamed_1610
Genes (7): AGL EPB41 EXOSC4 MTA2 PEPD SLC2A3 SNRNP40

Column: mmc3.xlsx-RPE_subcellular_localisation-Unnamed_1611
Genes (7): CPSF7 EI24 FNBP4 KRT14 NCSTN SNRPC TLN1

Column: mmc3.xlsx-RPE_subcellular_localisation-Unnamed_1612
Genes (7): AARS2 CAPN2 DVL3 MYL9 NDUFB4 NDUFS3 SLC35F6

Column: mmc3.xlsx-RPE_subcellular_localisation-Unnamed_1613
Genes (7): CAPG NUP35 PDCD4 PFKM SSR1 TMEM38A UBE2N

Column: mmc3.xlsx-RPE_subcellular_localisation-Unnamed_1614
Genes (7): ALDH3A2 BAIAP2 CCT5 GTF3C3 IWS1 PLOD1 RAP2A

Column: mmc3.xlsx-RPE_subcellular_localisation-Unnamed_1615
Genes (7): ANXA2 DLAT GPC1 MBOAT7 OXCT1 POGLUT1 USP9X

Column: mmc3.xlsx-RPE_subcellular_localisation-Unnamed_1616
Genes (7): ANK3 BIN1 ITGB4 MAGI2 RNPEP THOC2 TUBB4A

Column: mmc3.xlsx-RPE_subcellular_localisation-Unnamed_1617
Genes (7): ACSS1 C3 DSC2 ETFB STT3B UQCRC1 YWHAE

Column: mmc3.xlsx-RPE_subcellular_localisation-Unnamed_1618
Genes (7): CUL3 CYC1 GLG1 NDUFC2 NDUFV3 SLMAP VASP

Column: mmc3.xlsx-RPE_subcellular_localisation-Unnamed_1619
Genes (7): ACAD8 APEH CSTA DLD FKBP10 SYMPK TAP1

Column: mmc3.xlsx-RPE_subcellular_localisation-Unnamed_1620
Genes (7): CPNE1 CRKL MAD2L1 RBBP5 SNRPB2 UNC13D VPS26B

Column: mmc3.xlsx-RPE_subcellular_localisation-Unnamed_1621
Genes (7): AGA ANXA5 ANXA6 PSMD5 RALY SLC25A4 SSR4

Column: mmc3.xlsx-RPE_subcellular_localisation-Unnamed_1622
Genes (7): ABCE1 NANS PSMD3 TCP1 THRAP3 TJP1 UROD

Column: mmc3.xlsx-RPE_subcellular_localisation-Unnamed_1623
Genes (7): ATP6V0A1 EDIL3 GLS HNRNPA2B1 HSPB8 UBA2 VCL

Column: mmc3.xlsx-RPE_subcellular_localisation-Unnamed_1624
Genes (7): CAD FN1 GYS1 KRT9 NDUFS4 PPM1B TMED1

Column: mmc3.xlsx-RPE_subcellular_localisation-Unnamed_1625
Genes (7): ARL2 FUBP3 GPAA1 NDUFB7 NIPBL RAB10 TCERG1

Column: mmc3.xlsx-RPE_subcellular_localisation-Unnamed_1626
Genes (7): ADD1 AGK GJA1 NPM1 SBDS SHMT1 TECR

Column: mmc3.xlsx-RPE_subcellular_localisation-Unnamed_1627
Genes (7): COL18A1 IDUA PLOD2 RAP2B SNAP29 TMEM175 TRA2A

Column: mmc3.xlsx-RPE_subcellular_localisation-Unnamed_1628
Genes (7): DHCR7 FABP5 MIF NUBP1 NUP54 PIN1 PRMT5

Column: mmc3.xlsx-RPE_subcellular_localisation-Unnamed_1629
Genes (6): BASP1 COL1A2 HNRNPU SF3A1 SORBS2 SYNGR3

Column: mmc3.xlsx-RPE_subcellular_localisation-Unnamed_1630
Genes (7): NUDC RAD21 RANBP2 SCARB2 SLC17A5 SNRPD3 TUBA4A

Column: mmc3.xlsx-RPE_subcellular_localisation-Unnamed_1631
Genes (7): ABCB8 ANXA3 HSPB1 MAPK1 PDLIM7 RCN2 TRAPPC8

Column: mmc3.xlsx-RPE_subcellular_localisation-Unnamed_1632
Genes (7): DIPK2A GTF3C1 LPCAT1 SDHA SLC25A1 TMEM65 YWHAH

Column: mmc3.xlsx-RPE_subcellular_localisation-Unnamed_1633
Genes (7): ALDH1A1 FDPS GRPEL1 PDXP PKM PMPCB THY1

Column: mmc3.xlsx-RPE_subcellular_localisation-Unnamed_1634
Genes (7): COL14A1 FARSA HNRNPH1 MGLL PIAS1 RTCB UCHL1

Column: mmc3.xlsx-RPE_subcellular_localisation-Unnamed_1635
Genes (7): GOLGA4 MYH9 NPEPPS OLA1 SNAP23 WDFY2 ZFR

Column: mmc3.xlsx-RPE_subcellular_localisation-Unnamed_1636
Genes (7): ABCB6 CFL2 CTNNAL1 DAD1 PDLIM3 PTBP1 ST13

Column: mmc3.xlsx-RPE_subcellular_localisation-Unnamed_1637
Genes (7): CHADL CXADR IGF2R SEC61A2 TALDO1 VDAC1 ZC3H14

Column: mmc3.xlsx-RPE_subcellular_localisation-Unnamed_1638
Genes (7): APP HPRT1 LMAN1 PHF5A PITPNB PRKAR2A SCRIB

Column: mmc3.xlsx-RPE_subcellular_localisation-Unnamed_1639
Genes (7): CHD4 CPSF2 MAN2B2 MCCC1 NID2 PXMP2 RPS16

Column: mmc3.xlsx-RPE_subcellular_localisation-Unnamed_1640
Genes (7): CAVIN1 CPT1A JAM3 LLGL1 LONP2 SNX4 SUPT16H

Column: mmc3.xlsx-RPE_subcellular_localisation-Unnamed_1641
Genes (7): AKR1B1 FKBP3 IKBIP IMPDH2 KRT5 SFPQ TCIRG1

Column: mmc3.xlsx-RPE_subcellular_localisation-Unnamed_1642
Genes (7): CRMP1 ERGIC3 KRT1 NDUFB8 NUP205 PYGL SRI

Column: mmc3.xlsx-RPE_subcellular_localisation-Unnamed_1643
Genes (7): AP1B1 ATP6V1D CKB HNRNPH3 KRT6B TACC1 VBP1

Column: mmc3.xlsx-RPE_subcellular_localisation-Unnamed_1644
Genes (7): AHSA1 CCAR1 CCT2 CNN1 GNAQ RAD23B SLC25A22

Column: mmc3.xlsx-RPE_subcellular_localisation-Unnamed_1645
Genes (7): ADK EIF5 IDH3A PIK3C2A RPLP2 TMCC2 XPO7

Column: mmc3.xlsx-RPE_subcellular_localisation-Unnamed_1646
Genes (7): BST2 CCT8 HBA1 MTHFD1 PPIB PRPF6 SYNE2

Column: mmc3.xlsx-RPE_subcellular_localisation-Unnamed_1647
Genes (7): APEX1 COLGALT1 NDUFV1 NUDT21 SCAF4 TES TIMP3

Column: mmc3.xlsx-RPE_subcellular_localisation-Unnamed_1648
Genes (7): ACTN4 GLYR1 GPRC5B NDUFA9 PABPN1 ZC3HC1 ZDHHC5

Column: mmc3.xlsx-RPE_subcellular_localisation-Unnamed_1649
Genes (7): CPSF6 HNRNPAB ITM2C NDUFA10 PDPR PYGB TUBA1A

Column: mmc3.xlsx-RPE_subcellular_localisation-Unnamed_1650
Genes (7): APPL1 ATXN10 CSTF1 PDIA5 TMPO UBXN6 WTAP

Column: mmc3.xlsx-RPE_subcellular_localisation-Unnamed_1651
Genes (7): GLOD4 KPNB1 PLEC SMARCC2 TPD52L2 UBE2M WDR5

Column: mmc3.xlsx-RPE_subcellular_localisation-Unnamed_1652
Genes (7): AMFR CTSZ MYG1 NDUFA7 STIP1 TRIM28 ZYX

Column: mmc3.xlsx-RPE_subcellular_localisation-Unnamed_1653
Genes (7): AHCY CTBP1 ECI1 EDC4 GRWD1 MYO1D RHOF

Column: mmc3.xlsx-RPE_subcellular_localisation-Unnamed_1654
Genes (7): AP2A1 APMAP L2HGDH PIP PPP2R1A RBM39 SRRM2

Column: mmc3.xlsx-RPE_subcellular_localisation-Unnamed_1655
Genes (7): ABCB7 COL12A1 DDB1 MYOF PDXK SLC27A2 TXNL1

Column: mmc3.xlsx-RPE_subcellular_localisation-Unnamed_1656
Genes (7): CSTB HNRNPUL2 IDH3G LASP1 PDLIM4 SRP14 XRCC6

Column: mmc3.xlsx-RPE_subcellular_localisation-Unnamed_1657
Genes (7): FBN1 FUS IGF1R NUP214 POLR2G STS VMA12

Column: mmc3.xlsx-RPE_subcellular_localisation-Unnamed_1658
Genes (7): ATP6V1H CNDP2 DBN1 MYRIP PGRMC1 RLBP1 SNRPA1

Column: mmc3.xlsx-RPE_subcellular_localisation-Unnamed_1659
Genes (7): AP2M1 GTF3C2 LGALS3 MFGE8 PTPMT1 STAG2 TRAPPC1

Column: mmc3.xlsx-RPE_subcellular_localisation-Unnamed_1660
Genes (7): ABCD1 BAX HSPA4 IQGAP1 MYO1C NUP210 PPP1CA

Column: mmc3.xlsx-RPE_subcellular_localisation-Unnamed_1661
Genes (7): EFR3A EIF4A2 NUTF2 P2RX4 RAVER1 TMED10 UQCRC2

Column: mmc3.xlsx-RPE_subcellular_localisation-Unnamed_1662
Genes (7): CUL1 NDUFB10 PDS5A PLA2G15 RPA1 TFRC WDR24

Column: mmc3.xlsx-RPE_subcellular_localisation-Unnamed_1663
Genes (7): CUX1 GALNT1 HSDL1 INSR NDUFV2 RIDA ZFPL1

Column: mmc3.xlsx-RPE_subcellular_localisation-Unnamed_1664
Genes (7): AGL BGN CDIPT NPC1 RAB5B TMEM43 VPS4A

Column: mmc3.xlsx-RPE_subcellular_localisation-Unnamed_1665
Genes (7): ARHGDIA CTSH GATAD2A HINT1 NASP NCSTN SETD3

Column: mmc3.xlsx-RPE_subcellular_localisation-Unnamed_1666
Genes (7): AP2A2 COL4A2 CSNK1G2 EIF4A3 FASN HAAO PPP2CB

Column: mmc3.xlsx-RPE_subcellular_localisation-Unnamed_1667
Genes (7): CAPN2 CBX8 DPP3 PAF1 PI4KA SRP9 SRPRA

Column: mmc3.xlsx-RPE_subcellular_localisation-Unnamed_1668
Genes (7): HNRNPL KRAS LONP1 NUP35 PAWR STX8 TXNL4A

Column: mmc3.xlsx-RPE_subcellular_localisation-Unnamed_1669
Genes (7): FOXK1 GSTM3 IWS1 PFKL PRKCB SF3A2 UBE2Z

Column: mmc3.xlsx-RPE_subcellular_localisation-Unnamed_1670
Genes (7): BCKDHA CEBPB KRT7 MATR3 POGLUT1 RAB33A SGTA

Column: mmc3.xlsx-RPE_subcellular_localisation-Unnamed_1671
Genes (7): CCT3 NDUFA12 PCBP1 PHC2 SAE1 TBCB TOP1

Column: mmc3.xlsx-RPE_subcellular_localisation-Unnamed_1672
Genes (7): DSC1 MTOR NDUFB1 PLIN3 SF3B3 STT3B TIMM44

Column: mmc3.xlsx-RPE_subcellular_localisation-Unnamed_1673
Genes (7): ALCAM CDC37 MACF1 MSI1 PSMB6 SLMAP TMED9

Column: mmc3.xlsx-RPE_subcellular_localisation-Unnamed_1674
Genes (7): APEH GSK3A MAGT1 NAT10 PRDM16 RAB11FIP1 YWHAG

Column: mmc3.xlsx-RPE_subcellular_localisation-Unnamed_1675
Genes (7): ALDH1A3 LAMB1 MAD2L1 MT-ND1 PRPH SH3BGRL3 TBCA

Column: mmc3.xlsx-RPE_subcellular_localisation-Unnamed_1676
Genes (7): ABCE1 RDH5 SF3B4 SMC3 SYNGR1 TFPI2 UQCRFS1

Column: mmc3.xlsx-RPE_subcellular_localisation-Unnamed_1677
Genes (7): ADSS1 DCTN1 KRT85 NAMPT NDUFS4 RAB33B S100A11

Column: mmc3.xlsx-RPE_subcellular_localisation-Unnamed_1678
Genes (6): C1orf35 DYNC1LI2 MT-ND4 PLPBP PPIH TCERG1

Column: mmc3.xlsx-RPE_subcellular_localisation-Unnamed_1679
Genes (7): ASPSCR1 ILF2 LAMC1 MAP1B MTA1 RHOB WASL

Column: mmc3.xlsx-RPE_subcellular_localisation-Unnamed_1680
Genes (7): ATP6V1C2 CTR9 CYP27A1 NPM1 NUDT16L1 PLOD3 SHMT2

Column: mmc3.xlsx-RPE_subcellular_localisation-Unnamed_1681
Genes (7): BSG CAB39 CTNNBL1 RAMAC TRA2A VPS54 YKT6

Column: mmc3.xlsx-RPE_subcellular_localisation-Unnamed_1682
Genes (7): ALG12 COX5B FABP5 NOS1AP PDHB SUPT4H1 UBXN4

Column: mmc3.xlsx-RPE_subcellular_localisation-Unnamed_1683
Genes (7): COL1A2 LNPK MRPS9 NEXN SLC26A11 TAX1BP3 TBL2

Column: mmc3.xlsx-RPE_subcellular_localisation-Unnamed_1684
Genes (7): ALDH1L2 GALNT2 PARVA PNPO RAB5A RAD21 RPTOR

Column: mmc3.xlsx-RPE_subcellular_localisation-Unnamed_1685
Genes (7): ABCB8 ATP6V1A HSP90AA1 IGF2BP3 PARP1 PFN1 U2AF2

Column: mmc3.xlsx-RPE_subcellular_localisation-Unnamed_1686
Genes (7): CCDC47 CISD2 FASTKD4 IARS2 RPL13 TMEM65 TTC7B

Column: mmc3.xlsx-RPE_subcellular_localisation-Unnamed_1687
Genes (7): CCNA2 DDX5 GLUL HIP1 NENF SRSF1 WDFY2

Column: mmc3.xlsx-RPE_subcellular_localisation-Unnamed_1688
Genes (7): CFL2 DUSP3 EEF2 NDUFS6 NME1 SLC30A1 UGGT1

Column: mmc3.xlsx-RPE_subcellular_localisation-Unnamed_1689
Genes (7): ALDOC IQGAP2 MMP14 NUCKS1 SEC61A2 TMOD1 ZFYVE16

Column: mmc3.xlsx-RPE_subcellular_localisation-Unnamed_1690
Genes (7): CPSF2 CYB5R1 DAB2IP EPB41L1 GPD2 MANBA PCYOX1L

Column: mmc3.xlsx-RPE_subcellular_localisation-Unnamed_1691
Genes (6): CSRP1 FAM8A1 GGCT JAM3 SARNP WFS1

Column: mmc3.xlsx-RPE_subcellular_localisation-Unnamed_1692
Genes (7): CD82 CDC73 CLTB EGFR IKBIP SEC62 SULF1

Column: mmc3.xlsx-RPE_subcellular_localisation-Unnamed_1693
Genes (7): ACO1 CCT6A CTSC ISYNA1 NDUFB8 SDCBP TPR

Column: mmc3.xlsx-RPE_subcellular_localisation-Unnamed_1694
Genes (7): CKB DPYSL2 NONO PRPF19 RTN4 SQOR UTRN

Column: mmc3.xlsx-RPE_subcellular_localisation-Unnamed_1695
Genes (7): ATP6V1B2 CCT2 DHX9 HCFC1 PDHX PSMF1 THBS1

Column: mmc3.xlsx-RPE_subcellular_localisation-Unnamed_1696
Genes (7): BANF1 CACYBP ERLIN2 IDH3A NDUFAF1 SNTB2 YBX3

Column: mmc3.xlsx-RPE_subcellular_localisation-Unnamed_1697
Genes (7): ADAM10 MTDH NDUFB9 NDUFS2 PPIB SART1 SART3

Column: mmc3.xlsx-RPE_subcellular_localisation-Unnamed_1698
Genes (7): LTA4H NUDT21 PFDN2 PLIN2 PSMC5 RTCA UBA1

Column: mmc3.xlsx-RPE_subcellular_localisation-Unnamed_1699
Genes (7): EPB41L2 GCN1 GLUD1 HDGF MGP NUP93 PREB

Column: mmc3.xlsx-RPE_subcellular_localisation-Unnamed_1700
Genes (7): CCAR2 HSD17B12 LRPPRC NAXE NUP107 TUBA1A UGP2

Column: mmc3.xlsx-RPE_subcellular_localisation-Unnamed_1701
Genes (7): ARL3 DDX23 KRR1 PBXIP1 SSRP1 TUBB UBXN6

Column: mmc3.xlsx-RPE_subcellular_localisation-Unnamed_1702
Genes (7): AASDHPPT ATAD1 GAPDH NDUFA7 PMVK PPIG RPL4

Column: mmc3.xlsx-RPE_subcellular_localisation-Unnamed_1703
Genes (7): ADAR CAV1 KRT16 MTA2 RBM14 USP5 WBP11

Column: mmc3.xlsx-RPE_subcellular_localisation-Unnamed_1704
Genes (7): CMAS CTBP2 ECHS1 ECI1 EI24 LYZ SRR

Column: mmc3.xlsx-RPE_subcellular_localisation-Unnamed_1705
Genes (7): CAMK2D CSPG4 GATAD2B LIPG MYL9 RAB35 SRRM2

Column: mmc3.xlsx-RPE_subcellular_localisation-Unnamed_1706
Genes (7): ACAD9 ACSL4 DDB1 PDCD4 PEBP1 S100A13 SRSF9

Column: mmc3.xlsx-RPE_subcellular_localisation-Unnamed_1707
Genes (7): CCT5 CDC50A HNRNPUL2 LMNB1 RPL7 S100A6 USP39

Column: mmc3.xlsx-RPE_subcellular_localisation-Unnamed_1708
Genes (7): DLAT HNRNPD MTREX NUP133 POLR2G RAP1GDS1 S100A7

Column: mmc3.xlsx-RPE_subcellular_localisation-Unnamed_1709
Genes (7): ANK3 FLG GANAB HARS2 MYRIP PRKDC UBE2K

Column: mmc3.xlsx-RPE_subcellular_localisation-Unnamed_1710
Genes (7): DSC2 LHPP LNPEP MAOA PFAS PSMA6 TRAPPC1

Column: mmc3.xlsx-RPE_subcellular_localisation-Unnamed_1711
Genes (7): GYG1 HSPA4 KHDRBS1 MAN2A1 NDUFC2 NUP155 SNX27

Column: mmc3.xlsx-RPE_subcellular_localisation-Unnamed_1712
Genes (7): ACAD8 BUB3 OSTF1 PDS5B RBP1 TMED10 VPS13C

Column: mmc3.xlsx-RPE_subcellular_localisation-Unnamed_1713
Genes (7): CD46 IPO5 MAPRE3 PDS5A PTPN11 SEC63 VPS26B

Column: mmc3.xlsx-RPE_subcellular_localisation-Unnamed_1714
Genes (7): DCLK2 PTN QDPR RTN4IP1 SF3B6 THOC1 TSFM

Column: mmc3.xlsx-RPE_subcellular_localisation-Unnamed_1715
Genes (7): AGPAT4 REEP6 RPRD2 SLC25A4 TMEM43 TUBB4B USP14

Column: mmc3.xlsx-RPE_subcellular_localisation-Unnamed_1716
Genes (7): HINT1 MOGS PAK2 SLC7A5 SUMF2 TIAL1 TJP1

Column: mmc3.xlsx-RPE_subcellular_localisation-Unnamed_1717
Genes (7): ARFGAP1 HSPB8 NDUFS7 PALS1 PRDX6 RAC3 UFL1

Column: mmc3.xlsx-RPE_subcellular_localisation-Unnamed_1718
Genes (7): AARS1 ALDH5A1 FASN IGFBP5 NCCRP1 PEX11B PPM1B

Column: mmc3.xlsx-RPE_subcellular_localisation-Unnamed_1719
Genes (7): BCAS2 NIPBL NUP43 PPP1R7 SRP9 TOLLIP VAC14

Column: mmc3.xlsx-RPE_subcellular_localisation-Unnamed_1720
Genes (7): CRAT DKC1 GJA1 PDGFRB SNRPD2 SPR STX8

Column: mmc3.xlsx-RPE_subcellular_localisation-Unnamed_1721
Genes (6): ATP5PB CLU HACD3 PLOD2 PRKCB PYCR2

Column: mmc3.xlsx-RPE_subcellular_localisation-Unnamed_1722
Genes (7): CEBPB FAF2 KRT77 NUBP1 PRPF3 RBM15 WDR77

Column: mmc3.xlsx-RPE_subcellular_localisation-Unnamed_1723
Genes (7): EXOSC4 FLNA HNRNPU MFN2 PCBP1 PLD1 RBM25

Column: mmc3.xlsx-RPE_subcellular_localisation-Unnamed_1724
Genes (7): AKR7A2 COX7A2 CSTF3 FERMT2 RANBP2 SF3B3 TMED2

Column: mmc3.xlsx-RPE_subcellular_localisation-Unnamed_1725
Genes (7): ATIC ELOB GNAI1 NUP98 SLC30A7 TBCA TRAPPC8

Column: mmc3.xlsx-RPE_subcellular_localisation-Unnamed_1726
Genes (7): ABCD3 COTL1 EPB41L3 HNRNPA0 LPCAT1 TTR UQCRFS1

Column: mmc3.xlsx-RPE_subcellular_localisation-Unnamed_1727
Genes (7): DDAH1 MLYCD NSDHL RAB33B STBD1 UBE2N YIF1B

Column: mmc3.xlsx-RPE_subcellular_localisation-Unnamed_1728
Genes (7): GNAO1 MCCC2 NDUFB3 PPIH SCD5 THY1 TMED5

Column: mmc3.xlsx-RPE_subcellular_localisation-Unnamed_1729
Genes (7): ASPSCR1 BAIAP2 DPYSL3 GBP1 IRF2BPL RAB2A UCHL1

Column: mmc3.xlsx-RPE_subcellular_localisation-Unnamed_1730
Genes (7): ACSS1 LMBRD1 NUDT16L1 OLA1 PPA2 PRDX1 TMEM214

Column: mmc3.xlsx-RPE_subcellular_localisation-Unnamed_1731
Genes (7): CTBS MAP2K2 MYEF2 PDLIM3 PFN2 PRELP RAMAC

Column: mmc3.xlsx-RPE_subcellular_localisation-Unnamed_1732
Genes (7): ABCA2 CSE1L CXADR FUBP1 PDHB SNRNP200 SORBS3

Column: mmc3.xlsx-RPE_subcellular_localisation-Unnamed_1733
Genes (7): ACADM APP CTNNB1 CYC1 MAPK3 RPTOR TARDBP

Column: mmc3.xlsx-RPE_subcellular_localisation-Unnamed_1734
Genes (7): ABCA7 FKBP10 GNAS H1-0 MAN2B2 RDH10 U2AF2

Column: mmc3.xlsx-RPE_subcellular_localisation-Unnamed_1735
Genes (7): CNN2 CPNE1 LONP2 PLBD1 PTMA RPL13 SMARCA1

Column: mmc3.xlsx-RPE_subcellular_localisation-Unnamed_1736
Genes (7): AKR1B1 CAPZA1 GLUL PLPP3 SSR4 TFG TPM4

Column: mmc3.xlsx-RPE_subcellular_localisation-Unnamed_1737
Genes (7): CAT DHCR24 EEF2 EPB41 GLS NUP205 SYP

Column: mmc3.xlsx-RPE_subcellular_localisation-Unnamed_1738
Genes (7): CDC5L CPSF7 DDX18 FUBP3 GSTM2 MMP14 VBP1

Column: mmc3.xlsx-RPE_subcellular_localisation-Unnamed_1739
Genes (7): CLTA COA7 GNAQ HSD17B14 KRT17 SF3B2 SLC35F6

Column: mmc3.xlsx-RPE_subcellular_localisation-Unnamed_1740
Genes (7): ACADS ADK GPD2 HSP90AB1 PFKM SHMT1 TYR

Column: mmc3.xlsx-RPE_subcellular_localisation-Unnamed_1741
Genes (6): ALDH3A2 BRD4 CCT8 DPP7 RAP2B SSPN

Column: mmc3.xlsx-RPE_subcellular_localisation-Unnamed_1742
Genes (7): CLTB DPM1 HACL2 RPL21 SCAF4 SEC61A1 SUPT6H

Column: mmc3.xlsx-RPE_subcellular_localisation-Unnamed_1743
Genes (7): ACO1 AGPAT2 ANXA2 DCPS PRMT5 SNRPA ZDHHC5

Column: mmc3.xlsx-RPE_subcellular_localisation-Unnamed_1744
Genes (7): BASP1 GPX4 HCFC1 PDPR PMPCA RAB38 SNRNP40

Column: mmc3.xlsx-RPE_subcellular_localisation-Unnamed_1745
Genes (7): APPL1 BANF1 EPS15 FNBP4 MAGI2 PTGIS UGDH

Column: mmc3.xlsx-RPE_subcellular_localisation-Unnamed_1746
Genes (7): ETFB KPNB1 NDUFS3 PEPD RCN2 SARDH SART1

Column: mmc3.xlsx-RPE_subcellular_localisation-Unnamed_1747
Genes (7): AMFR CAPG CMPK1 DIPK2A NDUFV3 PSMC5 SNRPC

Column: mmc3.xlsx-RPE_subcellular_localisation-Unnamed_1748
Genes (7): AARS2 ARFGEF2 CTBP1 GTF3C3 NUP93 PKM TAP1

Column: mmc3.xlsx-RPE_subcellular_localisation-Unnamed_1749
Genes (7): CCAR2 CRKL GPC1 NPEPPS PIP SSR1 SURF4

Column: mmc3.xlsx-RPE_subcellular_localisation-Unnamed_1750
Genes (7): ANXA6 ARID1A DDX23 GTF3C5 PDXK RAP2A TUBB4A

Column: mmc3.xlsx-RPE_subcellular_localisation-Unnamed_1751
Genes (7): AK5 CSTB GHITM KRT2 MBOAT7 TALDO1 YWHAE

Column: mmc3.xlsx-RPE_subcellular_localisation-Unnamed_1752
Genes (7): CUL3 GTF3C4 HNRNPA2B1 PITPNB RPL4 THOC2 VMA12

Column: mmc3.xlsx-RPE_subcellular_localisation-Unnamed_1753
Genes (7): C3 CSTA DBN1 EXOSC2 FN1 PXMP2 RBM14

Column: mmc3.xlsx-RPE_subcellular_localisation-Unnamed_1754
Genes (7): AP2M1 CTBP2 GPAA1 LLGL1 POLR1C RBBP5 VASP

Column: mmc3.xlsx-RPE_subcellular_localisation-Unnamed_1755
Genes (7): AGA BAX CSPG4 IMPDH2 SET SYMPK WARS1

Column: mmc3.xlsx-RPE_subcellular_localisation-Unnamed_1756
Genes (7): ACAD9 CNPY3 DSTN PSMD3 RAVER1 SLC25A22 SYT17

Column: mmc3.xlsx-RPE_subcellular_localisation-Unnamed_1757
Genes (7): AGK ATP6V0A1 NDUFS5 RPLP2 SNRPB2 USP39 WDR24

Column: mmc3.xlsx-RPE_subcellular_localisation-Unnamed_1758
Genes (7): CAD COL18A1 CSTF2 HBA1 HNRNPD NCLN ZFPL1

Column: mmc3.xlsx-RPE_subcellular_localisation-Unnamed_1759
Genes (7): AGL DHCR7 NDUFV1 PRKDC RAB10 RALY SF3A3

Column: mmc3.xlsx-RPE_subcellular_localisation-Unnamed_1760
Genes (7): ADD1 ADPRS GLYR1 KHDRBS1 NCSTN SORBS2 UROD

Column: mmc3.xlsx-RPE_subcellular_localisation-Unnamed_1761
Genes (7): HAAO ITM2C MOCS1 PDS5B SLC17A5 TMEM175 UBA2

Column: mmc3.xlsx-RPE_subcellular_localisation-Unnamed_1762
Genes (7): CAPN2 CD46 KRT9 NUP54 PDIA5 PDLIM7 PPA1

Column: mmc3.xlsx-RPE_subcellular_localisation-Unnamed_1763
Genes (6): ARL2 MACROH2A2 NUP35 PLS3 SMC1A TSFM

Column: mmc3.xlsx-RPE_subcellular_localisation-Unnamed_1764
Genes (7): ADD3 AGPAT4 IWS1 NIBAN2 RRAS SCARB2 SMARCE1

Column: mmc3.xlsx-RPE_subcellular_localisation-Unnamed_1765
Genes (7): ANXA3 FDPS GLO1 PAK2 POGLUT1 PRPF31 SBDS

Column: mmc3.xlsx-RPE_subcellular_localisation-Unnamed_1766
Genes (7): ARFGAP1 HDAC1 HNRNPH1 IDUA RNPEP SDHA ZYX

Column: mmc3.xlsx-RPE_subcellular_localisation-Unnamed_1767
Genes (7): ALDH5A1 CCT3 GRPEL1 HVCN1 MYO1D PIN1 SCAI

Column: mmc3.xlsx-RPE_subcellular_localisation-Unnamed_1768
Genes (7): GOLGA4 MGLL PPP2R1A SRC STT3B SYNGR3 TOLLIP

Column: mmc3.xlsx-RPE_subcellular_localisation-Unnamed_1769
Genes (7): COL12A1 CRAT IGF2R SLMAP SRSF3 TUBA4A ZFR

Column: mmc3.xlsx-RPE_subcellular_localisation-Unnamed_1770
Genes (7): ABCB6 APEH CLU HNRNPM HSPB1 NDUFA8 SCRIB

Column: mmc3.xlsx-RPE_subcellular_localisation-Unnamed_1771
Genes (7): CHD4 MAD2L1 PRPF3 SRSF4 VDAC1 WDR33 YWHAH

Column: mmc3.xlsx-RPE_subcellular_localisation-Unnamed_1772
Genes (7): ANXA5 CAVIN1 EXOSC4 FBN1 PMPCB PRKAR2A RCC1

Column: mmc3.xlsx-RPE_subcellular_localisation-Unnamed_1773
Genes (7): ABCE1 CSTF3 DCTD MCCC1 PIAS1 RAB14 SRSF7

Column: mmc3.xlsx-RPE_subcellular_localisation-Unnamed_1774
Genes (7): ANK2 CISD1 CPT1A EDIL3 NUP98 PTPMT1 SNAP23

Column: mmc3.xlsx-RPE_subcellular_localisation-Unnamed_1775
Genes (7): ATP1B2 ATP6V1G1 DYNLRB1 HNRNPA0 NDUFS4 PPP1CA TCIRG1

Column: mmc3.xlsx-RPE_subcellular_localisation-Unnamed_1776
Genes (7): DAD1 DVL3 GFPT1 ROMO1 SRI SRRM1 TCERG1

Column: mmc3.xlsx-RPE_subcellular_localisation-Unnamed_1777
Genes (7): EIF4H ERGIC3 KDM3B MAP1B NFS1 UBE2N ZC3H14

Column: mmc3.xlsx-RPE_subcellular_localisation-Unnamed_1778
Genes (7): BAIAP2 FXR1 HNRNPH3 LMAN1 NPM1 OGDHL SMCHD1

Column: mmc3.xlsx-RPE_subcellular_localisation-Unnamed_1779
Genes (7): AP1B1 BIN1 CCAR1 CUL1 PRPF4 RPS16 TRA2A

Column: mmc3.xlsx-RPE_subcellular_localisation-Unnamed_1780
Genes (7): ACSS1 CLIC4 FABP5 LMNB2 PIK3C2A RAD23B SNX4

Column: mmc3.xlsx-RPE_subcellular_localisation-Unnamed_1781
Genes (7): COL1A2 HMGCL KRT5 MYEF2 PPM1A PRPF6 TMCC2

Column: mmc3.xlsx-RPE_subcellular_localisation-Unnamed_1782
Genes (7): HNRNPR KRT1 NDUFV2 RAD21 SNRNP200 SYNE2 TIMP3

Column: mmc3.xlsx-RPE_subcellular_localisation-Unnamed_1783
Genes (7): ABCB8 BGN CYC1 KRT6B NDUFA9 RING1 TES

Column: mmc3.xlsx-RPE_subcellular_localisation-Unnamed_1784
Genes (7): CNN1 CPSF6 FKBP10 HSPG2 SETD3 TMEM65 TPM1

Column: mmc3.xlsx-RPE_subcellular_localisation-Unnamed_1785
Genes (7): ALDH1A1 AP2A2 CPNE1 STIP1 TAP2 TMPO XPO7

Column: mmc3.xlsx-RPE_subcellular_localisation-Unnamed_1786
Genes (7): BST2 COL14A1 EDC4 NCBP1 SMARCC2 SRPRA SSR4

Column: mmc3.xlsx-RPE_subcellular_localisation-Unnamed_1787
Genes (7): AP2A1 COLGALT1 FBP2 MYG1 PAWR TCP1 WDFY2

Column: mmc3.xlsx-RPE_subcellular_localisation-Unnamed_1788
Genes (7): ACTN4 CFL2 FOXK1 GLS KIRREL1 PADI2 RHOF

Column: mmc3.xlsx-RPE_subcellular_localisation-Unnamed_1789
Genes (7): FUBP3 L2HGDH MYOF NDUFA10 RBM10 SDHB SEC61A2

Column: mmc3.xlsx-RPE_subcellular_localisation-Unnamed_1790
Genes (7): ATXN10 CLIC1 HPRT1 KRT7 SLC27A2 TUBB6 XRCC6

Column: mmc3.xlsx-RPE_subcellular_localisation-Unnamed_1791
Genes (7): ATP6V1H COL4A1 CPSF2 H1-10 LAMA5 SF3B2 SRP14

Column: mmc3.xlsx-RPE_subcellular_localisation-Unnamed_1792
Genes (7): H1-5 IGF1R JAM3 MYO1C POGLUT2 SHMT1 UBE2M

Column: mmc3.xlsx-RPE_subcellular_localisation-Unnamed_1793
Genes (7): HLA-C IKBIP NDUFA12 P2RX4 RAP2B RLBP1 TRIM28

Column: mmc3.xlsx-RPE_subcellular_localisation-Unnamed_1794
Genes (7): AHNAK2 GRWD1 HNRNPK MFGE8 NDUFB1 NDUFB8 SUPT6H

Column: mmc3.xlsx-RPE_subcellular_localisation-Unnamed_1795
Genes (7): CKB CLYBL IQGAP1 PRMT5 RBM39 TFRC TMED9

Column: mmc3.xlsx-RPE_subcellular_localisation-Unnamed_1796
Genes (7): ABCB7 BASP1 CCT2 DHX16 MAP4 RAB11FIP1 UQCRC2

Column: mmc3.xlsx-RPE_subcellular_localisation-Unnamed_1797
Genes (7): ALDH1A3 CUX1 IDH3A NDUFB10 PDLIM4 PPP1R10 UGDH

Column: mmc3.xlsx-RPE_subcellular_localisation-Unnamed_1798
Genes (7): FUS GALNT1 GNL1 MSN NUDC PPIB SYNGR1

Column: mmc3.xlsx-RPE_subcellular_localisation-Unnamed_1799
Genes (7): ANXA1 ATP2B2 MTA1 NPC1 NUDT21 RCN2 SNRPA1

Column: mmc3.xlsx-RPE_subcellular_localisation-Unnamed_1800
Genes (7): ARHGDIA DIPK2A EXOSC10 GPRC5B LGALS3 RAB5B SHMT2

Column: mmc3.xlsx-RPE_subcellular_localisation-Unnamed_1801
Genes (7): BSG EIF4A3 GCN1 MYLK NUP210 PKM XRN2

Column: mmc3.xlsx-RPE_subcellular_localisation-Unnamed_1802
Genes (7): ALG12 EFR3A FN3KRP MYH10 NMNAT1 TUBA1A TUBB3

Column: mmc3.xlsx-RPE_subcellular_localisation-Unnamed_1803
Genes (7): ARID1A CBX8 COL4A2 FTL HSP90AA1 RPA1 UBXN6

Column: mmc3.xlsx-RPE_subcellular_localisation-Unnamed_1804
Genes (7): GLOD4 LONP1 SERPINF1 SF1 SF3B1 TALDO1 TXNL4A

Column: mmc3.xlsx-RPE_subcellular_localisation-Unnamed_1805
Genes (7): CBX3 EIF3B NDUFA7 PFKL PITPNB RIDA TCOF1

Column: mmc3.xlsx-RPE_subcellular_localisation-Unnamed_1806
Genes (7): BCKDHA DHX15 KRT16 MATN2 PXMP2 RRBP1 TOP1

Column: mmc3.xlsx-RPE_subcellular_localisation-Unnamed_1807
Genes (7): ACOT7 ECI1 HIP1 LLGL1 MTOR SAE1 VPS4A

Column: mmc3.xlsx-RPE_subcellular_localisation-Unnamed_1808
Genes (7): FIP1L1 IMPDH2 MACF1 NASP SLC3A2 SRRM2 TIMM44

Column: mmc3.xlsx-RPE_subcellular_localisation-Unnamed_1809
Genes (7): AHNAK CSNK1G2 DDB1 MAGT1 NME1 PSMB6 SLC25A22

Column: mmc3.xlsx-RPE_subcellular_localisation-Unnamed_1810
Genes (7): CKAP4 HNRNPUL2 MT-ND1 PI4KA PRDM16 RPLP2 ZFYVE16

Column: mmc3.xlsx-RPE_subcellular_localisation-Unnamed_1811
Genes (7): HBA1 IPO9 KRAS MAOB POLR2G SARNP SH3BGRL3

Column: mmc3.xlsx-RPE_subcellular_localisation-Unnamed_1812
Genes (7): DCTN1 ERG28 GBA2 MYRIP NDUFV1 SEC62 SF3B4

Column: mmc3.xlsx-RPE_subcellular_localisation-Unnamed_1813
Genes (7): APRT GLYR1 GSTM3 KIF21A RTN4 S100A11 TRAPPC1

Column: mmc3.xlsx-RPE_subcellular_localisation-Unnamed_1814
Genes (7): ACP1 ATP6AP2 HSPA4 ITM2C MT-ND4 PSMF1 RAB33A

Column: mmc3.xlsx-RPE_subcellular_localisation-Unnamed_1815
Genes (7): C1orf35 ILF2 MTDH NUP160 PDIA5 PHC2 TMED10

Column: mmc3.xlsx-RPE_subcellular_localisation-Unnamed_1816
Genes (7): DSC1 KRT19 LIG3 PDS5A RHOB SMC1A UBA1

Column: mmc3.xlsx-RPE_subcellular_localisation-Unnamed_1817
Genes (7): ATP6V1C2 EPB41L2 INSR MSI1 NOS1AP PLEC UQCRQ

Column: mmc3.xlsx-RPE_subcellular_localisation-Unnamed_1818
Genes (7): ATAD3A CD47 DCLK2 NAT10 SMARCE1 UGP2 VPS54

Column: mmc3.xlsx-RPE_subcellular_localisation-Unnamed_1819
Genes (7): PCNA PRPF31 PRPH SLC26A11 TUBB TWF2 UBXN4

Column: mmc3.xlsx-RPE_subcellular_localisation-Unnamed_1820
Genes (7): ADSS2 ATAD1 ECHDC3 LNPK RDH5 TMEM43 ZYX

Column: mmc3.xlsx-RPE_subcellular_localisation-Unnamed_1821
Genes (7): ACOT9 CAV1 DYNC1LI2 GALNT2 HINT1 MYO1D RAB5A

Column: mmc3.xlsx-RPE_subcellular_localisation-Unnamed_1822
Genes (7): AGRN ATP6V1A CAMK2D GUK1 LAMC1 PPP2R1A RAC3

Column: mmc3.xlsx-RPE_subcellular_localisation-Unnamed_1823
Genes (7): ACSL4 ALDH1L1 COL12A1 CYP27A1 FASN PARP1 PRNP

Column: mmc3.xlsx-RPE_subcellular_localisation-Unnamed_1824
Genes (7): ASPH CAB39 CISD2 IARS2 LASP1 RAP1GDS1 SRP9

Column: mmc3.xlsx-RPE_subcellular_localisation-Unnamed_1825
Genes (7): CCNA2 COX5B GANAB HNRNPM PAK1IP1 STX8 TGFB2

Column: mmc3.xlsx-RPE_subcellular_localisation-Unnamed_1826
Genes (7): IPO7 MAOA MRPS9 NDUFS6 NENF PRKCB WDR33

Column: mmc3.xlsx-RPE_subcellular_localisation-Unnamed_1827
Genes (7): ALDH1L2 CEBPB DSP FBN1 GYG1 IQGAP2 SLC30A1

Column: mmc3.xlsx-RPE_subcellular_localisation-Unnamed_1828
Genes (7): ACAT2 IGF2BP3 OSTF1 PCBP1 PCYOX1L PDHA1 SRSF7

Column: mmc3.xlsx-RPE_subcellular_localisation-Unnamed_1829
Genes (7): ASH2L CYB5R1 FASTKD4 GGCT NDUFB6 PTPMT1 SF3B3

Column: mmc3.xlsx-RPE_subcellular_localisation-Unnamed_1830
Genes (7): ALCAM EGFR LMOD1 PPP1CA PTPN11 RHOBTB3 SRSF1

Column: mmc3.xlsx-RPE_subcellular_localisation-Unnamed_1831
Genes (7): CCT6A GDI2 PCMT1 SRRM1 TUBB4B UGGT1 YWHAG

Column: mmc3.xlsx-RPE_subcellular_localisation-Unnamed_1832
Genes (7): CDC73 FASTKD5 HNRNPA1 KDM3B NONO TBCA TMOD1

Column: mmc3.xlsx-RPE_subcellular_localisation-Unnamed_1833
Genes (7): ATP6V1B2 DAB2IP MOSPD2 PALM SMCHD1 TPR UQCRFS1

Column: mmc3.xlsx-RPE_subcellular_localisation-Unnamed_1834
Genes (7): CUL1 ERLIN2 FAM8A1 NAP1L4 NIBAN1 RAB33B SUMF2

Column: mmc3.xlsx-RPE_subcellular_localisation-Unnamed_1835
Genes (7): BNC2 LMNB2 NDUFB9 PPIH PRDX6 SULF1 UTRN

Column: mmc3.xlsx-RPE_subcellular_localisation-Unnamed_1836
Genes (7): ASPSCR1 DHX9 NUP43 PLIN2 PPM1A SDCBP SERPINB9

Column: mmc3.xlsx-RPE_subcellular_localisation-Unnamed_1837
Genes (7): GLUD1 NDUFV2 NUDT16L1 PSIP1 SNRPD2 SQOR VTA1

Column: mmc3.xlsx-RPE_subcellular_localisation-Unnamed_1838
Genes (7): BGN CACYBP IDH3B LIN7C PYCR2 RAMAC THBS1

Column: mmc3.xlsx-RPE_subcellular_localisation-Unnamed_1839
Genes (7): DUT HSD17B12 NDUFAF1 NDUFS2 PDHB PPM1G SETD3

Column: mmc3.xlsx-RPE_subcellular_localisation-Unnamed_1840
Genes (7): ADAM10 AP2A2 GLDC PFDN2 PLD1 SSRP1 TBL2

Column: mmc3.xlsx-RPE_subcellular_localisation-Unnamed_1841
Genes (7): AASDHPPT FERMT2 IL33 RPTOR RTCA SRPRA TAGLN2

Column: mmc3.xlsx-RPE_subcellular_localisation-Unnamed_1842
Genes (7): HDGF MTA2 MYBBP1A PAWR PREB U2AF2 YIF1B

Column: mmc3.xlsx-RPE_subcellular_localisation-Unnamed_1843
Genes (7): ATP8A1 EI24 FOXK1 LRPPRC MCCC2 NAXE RPL13

Column: mmc3.xlsx-RPE_subcellular_localisation-Unnamed_1844
Genes (7): ARL3 GLUL MYL9 NUP58 PBXIP1 PPA2 RBM10

Column: mmc3.xlsx-RPE_subcellular_localisation-Unnamed_1845
Genes (7): CPPED1 EEF2 KRT7 PDCD4 PMVK PPIG PRELP

Column: mmc3.xlsx-RPE_subcellular_localisation-Unnamed_1846
Genes (7): ADAR CCT5 H1-10 MMP14 PSPC1 RFC1 WBP11

Column: mmc3.xlsx-RPE_subcellular_localisation-Unnamed_1847
Genes (7): ABCA2 DLAT ECHS1 H1-5 KRT17 LYZ PARP4

Column: mmc3.xlsx-RPE_subcellular_localisation-Unnamed_1848
Genes (7): ANK3 CTNNB1 GLRX3 GPD2 LIPG NDUFA12 TP53BP1

Column: mmc3.xlsx-RPE_subcellular_localisation-Unnamed_1849
Genes (6): DSC2 H1-0 NDUFB1 PEBP1 S100A13 SOD3

Column: mmc3.xlsx-RPE_subcellular_localisation-Unnamed_1850
Genes (7): ARID1B CLTB IGF2BP2 LMNB1 NDUFC2 S100A6 TMED9

Column: mmc3.xlsx-RPE_subcellular_localisation-Unnamed_1851
Genes (7): ACAD8 ACO1 FECH NUP133 PTMA RAB11FIP1 S100A7

Column: mmc3.xlsx-RPE_subcellular_localisation-Unnamed_1852
Genes (7): DPYSL2 EPB41 RNMT S100A9 SYNGR1 UBE2K VPS26B

Column: mmc3.xlsx-RPE_subcellular_localisation-Unnamed_1853
Genes (7): CPSF7 FLG HCFC1 KRT18 MTA1 PSMA6 QDPR

Column: mmc3.xlsx-RPE_subcellular_localisation-Unnamed_1854
Genes (7): BANF1 MAN2A1 NCBP3 S100A10 SHMT2 SLC25A4 SLC35F6

Column: mmc3.xlsx-RPE_subcellular_localisation-Unnamed_1855
Genes (6): BSG LHPP PFKM SART1 TJP1 VPS13C

Column: mmc3.xlsx-RPE_subcellular_localisation-Unnamed_1856
Genes (7): ALDH3A2 ALG12 EXOSC8 FARSB IPO5 PSMC5 SNX27

Column: mmc3.xlsx-RPE_subcellular_localisation-Unnamed_1857
Genes (7): ANXA2 BUB3 DSG2 HNRNPUL1 HSPB8 NEXN NUP93
